Source: Rummagene, which extracts columns of genes from supplementary tables. Genes are given as human symbols even where the study used another organism, and not in the table's order.

Genes (6): KITLG, TRIP12, EHF, LTF, SHF, SPTBN1
Column: 41598_2024_Article_71011.nxml-Table_1-Designation

Paper: PMC11362172
